Paper: PMC6509839
Gene lists read by software from the paper's tables and supplementary files (Rummagene). Names were converted to human gene symbols, whatever the organism studied; row order is not kept.

Column: 12859_2019_Article_2725.nxml--Preferred_label_in_PRO
Caption: accurate synonyms, such as the CD nomenclature which identifies “CD279” as a synonym of “PDCD**1**  Examples of alternative labels for protein markers commonly used in flow cytometry that will be submitted to PROBDCA-2KLRB1MKI67PDCD1TNF-a
Genes (5): CLEC4C KLRB1 MKI67 PDCD1 TNF
